Source: Rummagene, which extracts columns of genes from supplementary tables. Genes are given as human symbols even where the study used another organism, and not in the table's order.

Genes (7): FGF1 TNFRSF11B BGLAP FGF8 FGF9 FGF7 FGF4
Column: ijmsv18p0902.nxml--Gene
Caption: to manufacturer's instructions and quantified spectrophotometrically at 260 nm with acceptable 260/280 ratios between **1**  Primer sequences used in real- time PCR experimentsCollagen-IALPOPGOCNRunx-2FGF1FGF4FGF7FGF8FGF9β-actin

Paper: PMC7807199
